Paper: PMC7414515
Source: Rummagene, which extracts columns of genes from supplementary tables. Genes are given as human symbols even where the study used another organism, and not in the table's order.

Column: bsr-40-bsr20200453.nxml--Gene_name
Caption: the genes were calculated using the 2−△△CT method. The primers used are shown in **Table 2**  Primers used in the present studyLAMB1KRT6BFN1ADAM9RNF182GAPDH
Genes (6): ADAM9, FN1, GAPDH, KRT6B, LAMB1, RNF182
